Source: Rummagene, which extracts columns of genes from supplementary tables. Genes are given as human symbols even where the study used another organism, and not in the table's order.

Genes (9): WHR1, MCPH1, GAPDH, PSAT1, TAF2, DNMT3B, KCTD15, PSMD5, SLC25A6
Column: main.nxml-Table_1-Genes

Genes (1656): HDAC9, GATA2, OSBPL11, ABCC8, PRIM1, SFPQ, PIK3R4, ERCC1, KIF13B, TEX13A, FXR2, AMPD1, FLCN, RAD17, HNRNPA0, VRK3, ABCC4, BRCA2, PPP1R10, PRKAR2A, STRADA, FOSL2, CLIC3, SNAI1, PRKCB, ETS1, BHLHE40, PIGN, ORC6, NT5DC2, DMPK, KEAP1, PEX5, CPPED1, TDRD1, PIGK, TRIM15, CDC27, VDR, FOXD2, TSPY1, GLI2, AKR1B10, RAD21L1, CKAP4, CDC25A, PCNA, UPF3A, ARHGAP10, ACLY, SRSF9, KMT2B, KDM6B, THOC7, PIK3CB, RBBP5, RGS14, PRMT3, JUND, MET, POLR1E, ACYP2, UAP1L1, FZR1, TUBB6, PCK1, SULT4A1, MAP2K7, GPA33, SERBP1, ABCC1, APPL1, STK26, CGGBP1, PIAS1, VPS28, MECP2, AURKB, POLD4, RPRD1A, THOC5, ACTR3B, RBBP4, RCC1, PAFAH1B3, CDK11B, RPS10, SENP5, TBL1X, MAPK3, RUVBL2, DNAJC8, POLH, AAR2, HNRNPM, DEK, RUNX2, ZKSCAN4, ELAVL1, DNAJA2, TFAP2B, ACTR2, SP3, TDP1, STX8, CHMP7, NME4, EIF5A2, RYR2, PPM1F, DDX50, RPAIN, MYF5, LRIF1, ERMP1, SENP2, GTF2A2, TUBB4A, CLIC1, SLC25A6, GPS1, PAX8, AMPH, EIF4A3, PASK, TREX2, CLK3, MYEF2, ATF6, KPNB1, CABP2, ASS1, DHFR, RPS7, RELA, THG1L, UTY, OPHN1, SYK, SNRNP70, SUMO2, DNAJC9, FOXO1, PCMT1, TEAD3, CDK18, DDX3X, DDX3Y, ISG15, E2F6, MED18, RPS19, ACTB, RPS27A, PKLR, ZNHIT6, UPF3B, SNCG, KLF12, ELOVL6, FOXP3, NR2F6, TNKS2, MCM3, BASP1, RAD50, TF, SRC, GMNN, CAMK1G, PFDN1, HMGN1, HLTF, DOLPP1, HSD17B10, PTGES3, MVK, PSMB5, MYO10, NIPSNAP1, SP140, SET, RBBP7, HDAC7, RAB6A, KLF2, PUS7, PLCD1, GABRB3, NLGN4X, MYF6, CEP131, PMS1, EIF5A, DKC1, TDRD12, MED14, EPHA4, MAZ, MRTO4, PRKD3, DUSP11, G3BP2, GLDC, BRIP1, ACOT7, HIF1A, TLN2, PRDX6, PCP4, ANP32B, GSS, USP9X, DHDDS, MLH3, PIK3CD, PSMC3, RPS2, BCKDK, POLDIP3, FOXN3, SLC7A7, ARF4, ROCK1, MAP3K1, SPO11, PRKAR2B, ATP2B3, OGG1, UBE2M, PARP4, PPME1, ACTR3, ETS2, CSNK2A1, AHSA1, PIN1, ANXA1, MED13L, UGDH, TFE3, HSPA6, TFAM, SYNCRIP, RBM15B, PPP1R17, FKBP5, CNPPD1, HMMR, SLC7A11, TP73, CSNK1G2, PSMD8, UROS, DPYSL3, PSMC4, KLHDC4, PPP1CC, WDR82, TRIP13, RPS6KB2, EMD, RPL36, IDH1, PAXIP1, TPR, DNMT3A, SMG6, KDM4A, PARM1, GNL3, GATA6, ABCC10, PPP2R1A, ECT2, THOC1, ALDOA, HNRNPK, KLF9, ANP32E, RTCB, SENP7, CEP164, FXN, PHLPP1, TCF7, LMNB1, CYLC2, EIF3G, SNF8, AASS, ALDH2, SART3, CCNL1, CALML3, NR1H3, SETD1A, HLCS, KHSRP, STAG1, CCNE2, NTRK1, ZMYND11, MKI67, TXNIP, PHF1, KMT2A, RAB32, SIRT3, CDK14, C1D, EPB41L1, NAA15, ADA, AASDHPPT, TSPYL5, RNF40, RFC3, MIS18BP1, TSPYL1, PCNT, CSNK2A2, TRIM28, GAPDH, CCNB1, DHX40, ILKAP, CSRP1, TOP2A, ARL4C, CIRBP, CREBBP, MPZL1, DDX46, MYC, ZNF208, TSPYL4, BRMS1, DDX17, VPS39, PRPF19, ABCB7, RAD54B, HIP1, FRAT2, KCNS3, MDC1, TRMT5, UFSP2, HNRNPA2B1, MITF, CDKL2, E2F3, TMED10, GREM1, GMPS, HNRNPD, NLRP2, HCLS1, PTMA, CALML4, SP100, DNAJC6, MORC4, GBE1, SUPT16H, NSMCE4A, APPL2, TEX2, SEC61A1, BRD2, ENO2, SMCHD1, PDK2, SAP30, POLR2G, RPL13, ARID1A, SUPT5H, SMARCE1, RMI1, TBX1, GAP43, NABP1, CHD8, PPP1CA, ELOVL1, RACK1, GRHL2, KCTD17, ELOVL4, PGD, CDK12, BMP7, PGRMC1, SDHA, PES1, TLN1, REPIN1, RPLP1, AHCY, DNAJC3, ZNHIT3, BARD1, NR2F1, RAB5C, ATG16L1, TINF2, VGLL4, ERCC2, PSMD13, IPO8, GIGYF2, ARID3A, ATF7, FOXO3, AVPR1B, CDC23, SMC5, FANCC, SEC16A, IRS4, POLE3, NEK4, MTA1, FHL1, CCAR2, ABCC9, THOC2, NOSIP, PDS5B, RELB, SRSF11, GAMT, SEC63, PSPH, CCNA2, KDM4C, LGALS1, MED31, PLAT, RFC2, CSTF2T, KHDRBS1, ARL4A, MCM5, TMX1, IGF2BP3, PRP4K, CTTN, LCP2, CDK5, TMSB10, ERH, ETV1, RAD51AP1, RPS27L, ATF2, RAD54L, MAP4K3, CTNNB1, MCPH1, FAM131B, FES, TUBB3, PNMT, RAD51D, ZMIZ1, GFPT2, PALB2, DOK2, YTHDF1, RPS11, RIF1, XRCC4, PIK3CA, SLC7A6, MAST1, PLCB4, ZBTB48, TALDO1, WEE1, FANCL, CDC20, ETFA, POLR2I, PRKD1, RPL26L1, XRCC3, ARMC6, MAGEA4, HMGA2, TEP1, CDK10, PSMB6, NUMA1, PDGFRA, CCT2, PAICS, FOXF2, TEX13B, RPS8, RRAGD, EIF4A2, FRG1, YWHAE, AKT1, LGMN, PPP1R7, POLD3, PEBP1, POLR1C, RPL10, EIF4B, HYOU1, SUV39H1, TFIP11, APEH, MT3, TNNC1, RAD23B, ATN1, G3BP1, CASK, PPP1CB, FOXM1, CYFIP1, CAMK1D, RPS4Y1, PAK5, SH3YL1, RAB29, CTC1, RNF4, YWHAQ, PARK7, NCBP1, MT1X, PPM1D, CLPB, PTMS, RPL31, RPL27A, SYDE1, BET1L, FANCG, FOXO4, SULT1C2, ACAT2, PAXBP1, RFC4, ARPC5L, AIPL1, TDRD3, PALM, AHR, TBPL1, ACP1, OPA1, HP1BP3, NOC4L, LYPLA1, PGM1, TTBK2, NAT10, PHGDH, ISYNA1, LANCL2, ABCD1, THOC6, TUBB, PURA, ZMIZ2, VRK2, ZBTB44, XRCC6, FBXO21, CSE1L, HDAC2, CASP7, UCHL1, MAP4K2, MAT2B, RPS21, PABPC4, POLA2, EWSR1, SNW1, CLSPN, SSB, CCT8, CHN1, PAX5, WT1, ARF5, MSN, AKR7A3, SAP30L, PRDX3, DPP3, KMT2D, STAT3, XRCC5, STX6, MAP3K5, HMGN4, FKBP8, PRPS1, PPM1E, FOXJ1, CREB5, DNTT, FOXN2, SCLY, HAAO, ASF1B, CHAF1B, PLCL2, FOXN1, BNIP1, RPL23, RAB7A, MLH1, HMGB3, RPS6KA5, MAP4, MALT1, SERPINH1, BET1, ATM, DDX1, FOXJ3, PSKH1, PSMA7, NCBP2, HOXA7, AK1, PCNP, CPSF4, PSMA1, PPP2CA, TRAPPC4, VPS54, SUZ12, DLG2, KAT2A, VAMP1, USP8, FLI1, BRSK2, YWHAZ, GLG1, ALDH3A1, SLC7A9, APEX1, ESR2, CCT5, EZH2, TDRD7, RAB38, WIPI2, ACTR5, ASNS, MYOM2, SMARCA2, CDCA8, ANGPT4, RIDA, TCEA1, MYCN, RRM1, KDM6A, CLASRP, ROCK2, RABIF, GNL1, ARID3B, AHCYL2, SOCS1, KPNA2, PIM2, MED13, TP53BP1, WRN, PHLPP2, ABCC5, CRYBB1, DNAJB1, CALD1, NAA35, FABP2, CAPRIN1, USP15, MECOM, CSNK2B, POLE2, TFAP2C, PPM1G, KRT10, CD7, SMARCC1, RPL34, PSMD10, CALM1, DOC2B, OR2H1, ATRX, AKR1A1, DDX23, LPIN1, UPF2, MADD, PKM, MYO1C, RAP1GDS1, MYOG, NR2C1, MRPL34, HSP90AA1, SMARCA4, TFAP4, HMOX1, TFPT, DARS2, PRKD2, NUDT18, RPP25, CDC25B, ARHGEF28, APAF1, FARSA, DCLRE1A, MYB, ORC1, GPATCH4, HIP1R, CKB, CDKN2B, IVL, PLCH2, SSRP1, SNRPD3, TREX1, ZNF281, SPHK2, IPO13, ZBTB16, TMEM109, PLCB2, TFRC, ARHGAP12, BMP2K, CSNK1D, PA2G4, NSFL1C, SOAT1, NONO, INO80B, SETDB1, SENP6, ILF2, PPP6R3, RPL27, CTBP1, VRK1, MMS19, PRPF31, GAPVD1, EZH1, USF2, TGFBRAP1, JUNB, GATA4, DMC1, CENPF, PSME3, GPR52, ATP2B1, SNRPD1, DNPH1, SUV39H2, PSMD5, VAMP3, TOX4, PIK3C2G, RACGAP1, DTYMK, SMC1A, EDN2, PRMT5, NHEJ1, MDH1, HMGN3, PIK3CG, PLCB1, E2F5, TBX2, ZNF32, RPS17, CEBPB, RTN4, DBNDD1, RRAS2, HMG20B, RARRES2, ACTR8, RRAGC, PRMT2, TUBB2B, USP20, FAM50A, DCTN2, MSH6, CCNE1, LTA4H, EP300, GTF3C3, RALGAPA1, ORC2, SEM1, YTHDF3, PPARG, ARHGAP45, EIF3J, CRYM, CSTF2, SENP3, TBCA, HRG, DDX39A, TRMT1, NUDT21, BAZ2A, DCK, SH3BP1, SIGMAR1, MARK3, STN1, POR, ATR, CCNL2, KIF4A, CDK1, TAF2, MAPK14, NIPBL, AZGP1, TAGLN2, LPIN2, LARP7, LRRC41, FEN1, TOP3A, POLR1B, SORL1, CAMK2A, NR2C2, TERT, TNNC2, LIG3, PITX1, CTDP1, CDK2, CDC37, ABCB6, NAMPT, RBX1, FOSL1, BZW1, CHMP2B, ATXN2L, MSH2, HABP4, SUN1, PRDX4, MAP2K3, CABP1, RYK, SNRPE, ARF3, CPSF6, ADPRH, TFEC, PEA15, ATF1, NEK2, RRAGA, ASH2L, ATAD2, CENPO, TPT1, FANCF, NR5A1, TCP1, PSMD11, NELFB, RING1, RECQL5, ATP2A2, SMAD3, ETAA1, HDAC1, SEC24B, RTF1, SIRT5, API5, WFS1, TRAP1, ITGAX, TPI1, RB1, RAD51, NDC80, CSNK1G3, PIAS4, KDM1A, PRDM16, SIN3B, LSM7, EXO1, PRPSAP2, USP21, MYH10, TEAD1, ARF1, ACD, HNF4A, RTN3, GATA3, DAXX, PARL, ACAD10, TOP1, C19orf53, SRSF6, SP1, PGS1, EIF4A1, TBCD, NCAPG, HNRNPA1, SF1, IL1RN, ETHE1, E2F1, RPS28, OSGEPL1, STAG2, PRX, RAC1, MAX, TAF15, RBBP9, RAD51C, TBC1D15, ESR1, NFKB2, PDK1, SIRT6, PSMD12, MAD1L1, RPS15A, TFAP2A, BUB3, C12orf43, PARP2, DUSP10, PRPSAP1, IFRD2, MXI1, CORO1B, YES1, RPS14, ACTN1, IDO1, MBD2, RABGEF1, BAG3, MCM6, NDOR1, BCAP31, ZFP36L1, RBFA, NOP10, TRPC5, UBXN1, KLF7, VAMP4, GPATCH1, HOXA3, BABAM1, MORC3, PDK3, JUN, RNF8, REV1, ENSA, CHN2, MCM7, NCDN, PIK3C2B, YRDC, IGF2BP2, PARP1, DLG4, DSCC1, NBN, RHBDL1, NVL, DHX9, ORC5, NFATC1, CSNK1A1, C1orf174, RBBP8, NEK7, USP39, MAPKAPK5, MRPS11, IRAK1, KLF8, CDK9, MAGOHB, MICA, SYNE2, NFKB1, MAP3K2, TNKS, RBKS, PGLS, SIRT4, TKT, RPS6, RPN2, PRPS2, SLC3A2, MYH9, RECQL4, ARHGAP35, HMG20A, OSGEP, RPL10A, AHCYL1, CBX5, S100A8, ARL4D, RPL23A, THRAP3, DDX5, TNIK, HSPH1, LASP1, DHX34, IQCH, PPP6C, HK1, SIRT1, TUBB4B, RFPL3, NOL12, GNL3L, RPLP2, RPS27, XRCC2, REL, TUBB1, FANCE, PRKDC, RGS3, RBM14, PIAS2, PDCD2, NAA10, GANAB, RNASEH2A, TMSB4Y, CBX1, GMDS, C9orf78, PSMB8, POMT2, ARPP21, CDK20, SMARCA1, PITRM1, COCH, VCP, KLF6, RBM8A, NADK, HNMT, FANCI, PLCH1, TSG101, CTAG2, CDK17, SMARCC2, DDX24, HMGN5, EGR1, TOR1AIP1, WHR1, MZF1, USP7, OGFR, DDB1, AIFM1, NUDC, HSPA4L, DRC4, NAA11, MAP7, PRPF4, HHAT, CBFB, RAD1, FGFR4, PLCG1, FOS, NEFL, DNAJC11, KCTD15, ESRRA, PNPO, OTUB1, JAK2, SLC7A8, MRM2, MAP3K4, UEVLD, PRMT1, ARRB1, RPS23, VAMP5, NUP107, CCT3, POLD2, LRRK1, BCL11A, GAR1, TRPS1, OLA1, KMT5B, TOP2B, USP2, RPAP3, MDN1, PRMT7, UPF1, RIC8A, HGD, ZEB2, OSBPL9, PAF1, CACYBP, AMPD3, CDK16, ARPC2, GNMT, UTRN, SEC61A2, LCK, CHD5, ATAD2B, GLI1, PIK3C2A, POT1, C1QBP, YBX1, PRIM2, RPS18, LRCH1, DBN1, PDCD6, IVD, HMGB2, PDK4, MBD3, TCF7L2, MCM2, SETD1B, SP110, TP53, ELOVL2, DCX, HMBOX1, DHX32, RPA2, SMARCAL1, FUS, POLE, POLR2E, UBE2I, SIRT2, WRNIP1, LONP1, GINS3, AKIRIN1, PDCD4, PLCB3, GRPEL1, PTPRG, SMG5, PAPSS1, TOP3B, APOBEC3F, EPAS1, PAK4, TERF2, FOXH1, EIF2B3, EPS8L1, ERCC5, ST6GAL1, TELO2, TRIM22, YY1, BIN2, SAP30BP, TPRKB, MAPK8, PLK1, UGP2, DBF4B, PNKP, MCCC2, SF3B4, HMGA1, FBL, UBTF, DHX8, PACSIN2, UAP1, DST, SRP14, VAMP8, IQSEC3, SND1, ZC3H13, CNOT2, FOXL2, CDC45, TNPO3, TARDBP, MAP3K3, ARID4B, ANKMY2, SLC7A10, GAS2L1, SMARCA5, UIMC1, CSNK1G1, SNRNP40, NACA, MPG, MED12, YWHAB, RAP1A, UBR5, SH3GL2, DSG2, MCM3AP, FOSB, DNAJA4, MSH4, ABCF1, CHD7, ARHGAP15, EIF4H, RAD21, TNIP2, SLTM, PACSIN3, ATP6V1A, RPS16, SLC6A12, SMU1, RFC1, ANXA4, TNPO2, SMC3, RECQL, SOX5, MUTYH, REV3L, USP33, RPA3, EIF5, SLC7A5, TRIM23, GPKOW, POLL, STUB1, REST, PFKL, PDAP1, TSR1, COQ8B, RUVBL1, KLF3, AP2A2, PDLIM2, NFRKB, ORC3, FH, TDRKH, ARF6, GNE, STOML2, HAGH, RPS6KA4, ZNF148, DHX16, FPGS, THEMIS2, PHF20L1, FBXO22, ZMYM2, CCNT2, SRRM2, CAMK1, CSTF3, EEF1D, RNF10, AURKA, DLAT, DHX35, MRPL49, DDX21, HNRNPC, PPP2CB, VAMP2, USP18, ALPL, BRCA1, HUS1, TAL1, GDAP1, PC, LSM8, GSTZ1, LEMD3, TWF2, PKMYT1, CBX3, EIF5B, ARL14, CCNC, USP22, EVL, CRK, KLF4, CMTR1, ABCC6, IRF1, CARM1, HNRNPU, NOL3, MLX, CFL1, ABCC2, SP140L, FGFR3, UBE2B, ATAD5, STK16, NOS3, WDR5B, PAFAH1B1, MRE11, RFC5, POLA1, ADK, TOMM34, GSPT1, ISG20, OCM2, SNRPA1, SDF2L1, LIG4, RAD51B, SYNE1, SPA17, CMPK1, RBL2, SETX, IDH3A, SUMO3, NR2F2, HIC1, ENAH, GMIP, TSPYL2, TUBB2A, LDHA, DCLRE1B, YBX3, SUN2, PPP1R2, GRWD1, RRP8, AIMP2, CALM2, CNOT4, GTF2B, CDC73, E2F2, HEXIM1, FKBP3, RAB9A, DUT, PDE1B, MXD1, NANS, LRRC59, POLD1, UBE2D3, OXCT1, CDK8, RPS20, CACNA1B, POLM, MAPK12, SAE1, PIPOX, ANOS1, CYP2E1, DNMT3B, ARPC5, BANP, PBRM1, TEAD4, ALDH1A1, CDK19, NPM1, ORC4, SKP1, MCM4, ILF3, PSMA2, ISCA1, REEP5, ANXA5, MTF2, RNF7, RNF2, LSG1, CEBPA, NUCLEOLIN, MARCKS, HELZ, NAP1L1, CCT6A, ATP1A1, PLOD1, UBA1, IPO5, DMD, TNIP1, WDR4, TENM3, SEPHS2, NFE2L3, MEN1, FAAP24, RPN1, PEPD, RAD9A, BCCIP, NASP, ERCC3, SHQ1, STAT5A, PSAT1, TTI2, STX10, PRDX1, SMG1, PIAS3, HMGB1, EDF1, SMG7, KAT2B, IKZF1, EHMT1, TNIP3, MCRS1, E2F4, XBP1, FOXK2, XPO1, INCENP, TFEB, SHMT1, ARHGAP26, CCDC9, LAGE3, LIG1, BDKRB2, HMGN2, RPAP1, FKBP6, GPATCH8, PML, TAGLN, BCL7B, TRIP10, GDAP1L1, TRIM16, KLF15, RRAGB, HSP90AB1, ZGPAT, PARP3, TOPBP1, LRRC40, KLF1, PLCG2, CALML5, CEP85, DCLRE1C, DAP3, ASF1A, NUP98, DUSP22, DIP2C, PDS5A, HAT1, ANXA2, KDM4B, AMPD2, UBE2A, SLC25A5, NRIP1, MUS81, CHEK2, ADISSP, RPS4X, GATA1, ZNF140, DNA2, RAB35, IFITM1, TTI1, DNMT1, EDC3, PABPC1, PIR, CCT7, KLF5, PLCL1, NCAPD3, SNRPB, ABCC3, CTSC, CHFR, CTNNA1, ERCC4, CFTR, CERK, FAAP100, FUBP1, DNAJA1, FBP1, RINT1, GCSH, ARHGDIA, SKIC8, UBXN2B, TCOF1, PCBP1, ETV4, CCNT1, MSH3, EPHX2, CAMK2G, CCT4, LRCH3, RB1CC1, POMT1, CDC16, RPA1, CDKN1A, GTF2A1, CHEK1, PFKP, DHX38, PRKCSH, RBL1, FANCA, CPNE3, PRPS1L1, NFAT5, RAD52, RPL19, SULT1B1, S100P, BLM, FOXJ2, RCOR1, AHNAK, AKAP8, ELOVL5, ZNF451, POLR2D, HDAC3, PLOD2, CTCF, RPL12, WDHD1, MPHOSPH6, HDGF, WRAP53, DOT1L, RAPGEF3, DHX15, SUMO1, PLCE1, CAMKV, XRCC1, ARHGEF18, C1orf35, LDHB, AR, SMC6, SRM, NFX1, TSSC4, GAK, PIK3C3, YTHDF2, TERF1, HSP90B1, NABP2, DOCK2, CHMP4A, PSMD6, TRAPPC2, RPSA, NUFIP1, LGALSL, POLR2B, ARID4A, PPP2R1B, PRKCQ, HDAC4, MAPK1, NHP2, CAND1, RNF113A, CDK13, HSPA4, STIP1, TERF2IP, SLC25A36, S100A7
Column: mmc2.xlsx-Sheet1-Gene_Symbol

Genes (97): IQCH, NCBP1, PARP3, THRAP3, KMT2B, ASS1, DNMT3B, CORO1B, PHGDH, SETDB1, VAMP1, ARPC5L, ARL14, PCBP1, PPM1F, DSG2, LMNB1, USP21, ALDH1A1, WHR1, POLDIP3, MCM7, ZBTB16, POLD1, PCMT1, LRCH1, ERMP1, PGRMC1, DDX24, POMT1, LIG1, AP2A2, SAP30L, ENO2, KRT10, ENAH, MCPH1, ZMYM2, C9orf78, IGF2BP3, TDP1, PIAS3, DBN1, RPS6KA4, VPS28, RING1, CAMKV, HAAO, FANCI, AKT1, CDK18, PSAT1, KLF9, OGFR, TSPYL5, MT3, ALDH2, CREB5, XRCC4, PSMD5, REEP5, BAG3, TRIP10, SMCHD1, HMGA2, TDRD1, RNF2, HSPA4, CYP2E1, CBFB, TUBB3, CLPB, ACTR5, FHL1, TNIP3, TAF2, KCTD15, CPPED1, ZMIZ1, KMT2D, UCHL1, HDAC4, PLCB4, PIK3CD, MLX, TFE3, KAT2A, HMBOX1, ASF1B, RPA2, ESR1, PIK3C2B, RNF40, SLC25A6, LPIN1, TSPYL4, SHMT1
Column: mmc3.xlsx-Sheet1-Gene_symbol

Genes (106): S100A11, TFPI, G0S2, CACNA2D3, ALDH1A1, LY86, S100A9, LILRA2, P2RY2, IFI30, HOPX, HDGFL3, CCR1, DNAJC6, C5AR1, PLD3, ADGRG1, CSTA, FGR, PLBD1, ADA2, TYROBP, TMEM176B, KLF11, FBP1, SELENOP, PPBP, VCAN, TSPAN13, CORO1A, FCER1G, CRIP1, ZEB1, S100A4, BST1, ALOX5AP, KCTD12, NPDC1, PILRA, NCF1, MSLN, DNMT3B, ST18, SERPINA1, NACC2, LGALS1, GOLGA8A, PRTN3, SCRN1, S100A12, TYMP, RNASE6, SLC7A7, PLAAT3, SCPEP1, STAR, EMP3, AOAH, GM2A, CEBPD, MAFB, ELANE, CLEC11A, HLA-DQA1, CST3, LGALS2, CD14, BEX3, CFD, CD74, FCGRT, AKR1C3, GRN, CD1D, LAPTM4B, TCF4, FZD6, TPD52, CTSS, CFP, STX11, ANXA5, CYBA, HK3, SLC15A3, SOCS2, HLA-DRA, DDIT4, AZU1, TCEAL9, LGALS3, FGL2, NCF2, MAP7, HOMER3, TMSB15B, CD59, SERPINB2, MS4A6A, CTSZ, POGLUT2, HCK, SCD5, CD86, KCNE5, PXDN
Column: mmc4.xlsx-DEGs-Gene_Symbol

Paper: PMC11153201
